Paper: PMC5834494
Gene lists read by software from the paper's tables and supplementary files (Rummagene). Names were converted to human gene symbols, whatever the organism studied; row order is not kept.

Column: 41598_2018_22318_MOESM6_ESM.xlsx-regulators_IPA_skin_txt-List_of_the_predicted_regulators_of_the_proteome_remodeling_in_ALS_patients_skin_fibroblasts_as_compared_to_wild_type_fibroblasts
Caption: Supplementary Dataset 6
Genes (621): A2M ABCA12 ABCB4 ABLIM1 ABLIM2 ABLIM3 ABRA ACACA ACACB ACADS ACOX1 ACVRL1 ADAMTS12 ADORA2A ADRB1 ADRB2 AFF4 AGT AGTR1 AHR AK1 AKT1 AKT3 ALB ALDH2 ALKBH5 ALS2 ANGPT2 ANK2 ANXA1 AP1M1 APOA1 APOE APP ARFGEF2 ARHGDIG ARHGEF25 ARHGEF28 ARID5B ARNT ATF4 ATF6 ATG5 ATIC ATM ATP2A1 ATP2B2 ATP7B ATXN2 BDNF BMP7 BMPR2 BRCA1 BRD2 BRIP1 BTK CACNA1C CALR CAPNS1 CASQ2 CAT CAV1 CBL CCL5 CCN1 CCN2 CD28 CD36 CD38 CD40LG CD44 CDH1 CDK9 CDKN1A CDKN1B CDKN2A CEBPA CELA1 CETP CFTR CGGBP1 CHCHD6 CHMP3 CIITA CIP2A CLEC11A CNBP CNGA3 CNGB3 CNR1 COL10A1 COL18A1 COL1A1 COL3A1 COL4A3 COL6A1 COL9A1 COMMD1 COMP CR1L CREB3 CREB3L1 CREB3L2 CREBZF CST5 CTBP1 CTH CTNNA1 CTNNAL1 CTNNB1 CTSA CTSD CUL4B CX3CR1 CXCL12 CXCL8 CXCR3 CYB5R4 CYP2E1 CYP7A1 DCN DCX DDR1 DIDO1 DMRT1 DNAJC24 DOCK1 DOT1L DPH1 DPH2 DRAP1 DSP DST DYSF E2F1 EBF1 EBI3 EDEM1 EDN1 EEF1A1 EGF EGFR EHD4 EHHADH EIF2AK3 ELAVL1 ELK1 ELK3 ELOVL2 ELP2 ENTPD5 EPAS1 EPN3 EPO ERBB2 ERBB3 ERG ERN1 ESR1 ESRRA ESRRG ETV4 F2 FAAH FABP1 FAM3B FARP2 FAS FBXL17 FBXO32 FDFT1 FERMT2 FGF10 FGF2 FGFR1 FGFR2 FH FHIT FHL2 FILIP1 FKBP4 FLI1 FLT1 FMR1 FN1 FOLR1 FOS FOXC2 FOXD2 FOXO1 FUT8 FXN FZD8 G6PC1 GADD45GIP1 GALNT6 GAPDH GAST GATA1 GATA4 GCK GDF2 GDNF GH1 GLIS2 GNA12 GNA15 GPER1 GPI GSTT1 GTF2I H1-1 H1-6 H2AZ1 HACE1 HAND2 HAO1 HDAC3 HDAC5 HDGF HEXIM1 HFE HGF HHEX HIF1A HIF3A HMGA1 HNF1B HNF4A HNRNPA1 HNRNPA2B1 HNRNPK HOXA3 HOXB8 HOXD10 HOXD3 HPS1 HRAS HSD17B13 HSF1 HSF2 HSP90B1 HSPA5 HTT IDH1 IFI30 IFNB1 IFNG IGF1 IGF1R IGF2BP1 IL13 IL15 IL19 IL1B IL2 IL27 IL3 IL4 IL5 ILK INS INSIG2 INSR IPMK IRF4 IRS1 ITGA3 ITGAV ITGB1 ITGB3 ITGB6 JAG1 JUN JUNB KAT2B KDELR1 KDM4A KDM5A KDM6B KDM8 KDR KHDRBS2 KITLG KLF15 KLF3 KNG1 KRAS KRT14 LAMA5 LARP1 LCN2 LEP LEPR LGALS1 LGALS3 LGALS3BP LIMS1 LIMS2 LIN28A LIPE LMF1 LMNB1 LONP1 LOX LOXL2 LPIN1 LPXN LSM10 MAFB MAP2K1 MAP2K3 MAP2K7 MAP4K4 MAPK1 MAPK11 MAPK14 MAPK9 MAPKAPK3 MAPT MAT1A MAT2A MAT2B MAX MBTPS1 MC4R MCU MECP2 MED13 MED28 MEF2C MIA MKNK1 MKX MMP1 MMP3 MRTFA MRTFB MSRA MTBP MTOR MTPN MXD1 MYB MYBL2 MYC MYCBP MYCN MYH10 MYL2 MYO1C MYOC MYOCD MYOD1 NANOG NCAM1 NCEH1 NCOA3 NDUFAF3 NEDD9 NELFB NET1 NEUROG1 NF1 NFE2L1 NFE2L2 NFKBIA NFYA NFYB NFYC NHERF1 NLRC5 NME1 NOS1AP NOS2 NOTCH3 NPC1 NPR1 NR1H4 NR3C1 NR4A1 NREP NRF1 NRG1 NRG2 NRP2 NSD1 OGA OMA1 ONECUT1 OSM OSMR P4HB PACS1 PACS2 PAIP2 PAX3 PAX5 PDGFB PDGFC PDIA6 PDX1 PES1 PFN1 PGR PIAS1 PIK3C2B PIK3CA PIK3R1 PKIA PKM PLCB1 PLG PLIN1 PLIN5 PLN PLPP3 PML PNPLA2 PNPLA8 POLG POR POU2AF1 PPARA PPARD PPARG PPARGC1A PPARGC1B PPP1R1A PREX1 PRKAA2 PRKAG3 PRKCH PRKCI PRKCZ PRKG1 PRKN PRL PRNP PRPH PRR5 PSEN1 PSMB9 PTEN PTGES PTGS2 PTH PTK2 PTP4A3 PTPA QKI RAB1B RAB7B RAB9A RAC1 RAC2 RACGAP1 RAF1 RALBP1 RAMAC RARB RB1 RBM17 RBM5 RCE1 RET RETN RETNLB RFX1 RFX5 RFXANK RFXAP RGCC RHO RHOA RHOJ RIC8A RICTOR RILP RNF139 RNH1 ROCK2 RRP1B RTN4 RUNX1 RUNX2 RYK S100A1 S100A2 S100A4 S100P SAT1 SATB1 SBDS SCAP SCGB3A2 SDF4 SDHA SELENOH SELENOS SEMA5A SEMA7A SERPINB5 SERPINE1 SF1 SFTPA2 SFTPC SH2D5 SIN3B SIRT1 SIRT6 SKIL SLC13A1 SLC4A5 SLIT3 SMAD2 SMAD3 SMAD4 SMAD7 SMARCA4 SMARCB1 SMARCD3 SMPX SMTNL1 SNAI1 SNAI2 SNCA SOD1 SOX11 SOX4 SP1 SP100 SP3 SPDEF SPP1 SPTLC2 SRC SREBF1 SREBF2 SRF SRFBP1 SRI SRSF1 SRSF2 SSRP1 STAT3 STAT4 STAU1 STIM1 SUCO SUPT16H SUZ12 SYNPO SYVN1 TAT TBP TBX5 TBXT TERT TFAM TFAP2A TFEB TFEC TGFB1 TGFB2 TGFB3 TGFBR1 TGFBR2 THBS4 THOC1 THRB THRSP TINCR TJP1 TMBIM6 TMPO TNF TOP2B TP53 TP63 TP73 TRAM2 TRDN TRIM54 TSC1 TSC2 TUBB1 TUBB3 TWIST1 UACA UBA2 UBE3A UCP1 UCP2 UPF3B USF1 USF2 USP13 VAV2 VEGFA VGLL3 VHL VRK2 VTN VWF WASF1 WNT1 WNT5A WT1 XBP1 YWHAG YY1 ZBTB20 ZBTB33 ZBTB7A ZDHHC2 ZFHX3 ZNF143 ZNF148 ZNF224 ZNF76
